Paper: PMC4556115
Source: Rummagene, which extracts columns of genes from supplementary tables. Genes are given as human symbols even where the study used another organism, and not in the table's order.

Column: v1.xml-Table_1-Gene_Name
Genes (74): P4HA1, SMARCA2, DNMT1, CD2AP, TERF2IP, CKAP4, MED11, JUP, COL1A2, APOD, SP100, AZGP1, FABP5, IGF2BP2, SPATS2L, HSPA1A, C12orf43, GAPDHS, ASPH, RAB10, DDX24, MLLT1, TBL1XR1, CMTR1, HDLBP, H1-1, CASP14, CCT5, CCT3, PCOLCE, KPNA2, TUBB, H1-10, DDX21, GATAD2A, S100A8, DCD, ATP5F1B, MBD3, CCT6A, TSPYL1, CALML5, GDI2, DDX10, KPNA3, PKP1, SIN3B, PML, DDX39A, RCN3, EEF2, KDM2A, DSP, JUNB, IGF2BP1, DDX52, ESF1, GAPDH, RRBP1, NUMA1, COL12A1, CCT2, COL1A1, IGF2BP3, S100A9, CDK9, ACLY, CSTA, ZC3H11A, SLC2A1, SERPINB12, ATP5F1A, UHRF1, P4HB
